Paper: PMC4118610
Source: Rummagene, which extracts columns of genes from supplementary tables. Genes are given as human symbols even where the study used another organism, and not in the table's order.

Column: 2051-1426-2-24.nxml--Target_protein_s
Caption: targeted therapies are currently approved or under investigation in combination with immunomodulatory therapies (Table **1**)  Targeted therapies studied or under investigation in cooperation with immune therapiesALKBCR-ABLBRAFBTKCD20CD30EGFRHER2/neuMEKmTORPDGFR, RET, or KITProteosome, NF-kBVEGF
Genes (8): MAP2K7, BTK, EGFR, ABL1, BRAF, TNFRSF8, ALK, VEGFA
